Paper: PMC9091179
Gene lists read by software from the paper's tables and supplementary files (Rummagene). Names were converted to human gene symbols, whatever the organism studied; row order is not kept.

Column: fgene-13-848557.nxml--Gene_name
Caption: outcome. The gene expression data on DNMTs and TETs concerning PNI have been reported (**Table 2**)  Expression of methylation and demethylation enzymes and their association with PNIDNMT1DNMT3ADNMT3BTET-1TET-2TET-3HDAC2HDAC6HDAC8HDAC9CAF1/p60EZH2
Genes (8): EZH2, HDAC8, DNMT3A, HDAC9, HDAC6, DNMT3B, HDAC2, DNMT1

Column: Table1.DOCX-0-Gene_with_altered_methylation_status
Caption: Click here for additional data file
Genes (9): PTEN, RUNX3, CDKN2A, TNFRSF10C, CDH1, TFPI2, GFRA1, HOXA1, NTRK1
